Paper: PMC3907339
Gene lists read by software from the paper's tables and supplementary files (Rummagene). Names were converted to human gene symbols, whatever the organism studied; row order is not kept.

Column: pgen.1004147.s009.xls-Sheet1-Unnamed_6; pgen.1004147.s008.xls-Sheet1-Unnamed_1
Caption: Please see **Table S3**  All 1,852 variants analyzed in the study. SNPs not found in dbSNP137 are named by the chromosome and position. Phenotype abbreviations are as in Table S1.(XLS)  Click here for additional data file
Genes (76): ABCA1 ABCB11 ABCG5 ABCG8 ACP2 APOA1 APOA4 APOA5 APOC3 ARFGAP2 ATP13A1 ATXN7L2 CELF1 CELSR2 CERS6 CETP CILP2 CKAP5 CRY2 CSTPP1 DDB2 DYNC2LI1 ELAPOR1 FADS1 FADS2 FADS3 G6PC2 GALNT2 GATAD2A GCKR GMIP HAPLN4 HERPUD1 LIPC LPAR2 LPL LRP4 LRPPRC MADD MAPK8IP1 MAU2 MEF2B MMAB MTNR1B MVK MYBPC3 MYBPHL NCAN NLRC5 NOSTRIN NR1H3 NR2C2AP NUP93 PACSIN3 PANK1 PBX4 PLEKHH2 PSMA5 PSMC3 PSRC1 RAPSN RFXANK SLC12A3 SLC35C1 SLC39A13 SORT1 SPC25 SPI1 SUGP1 SYPL2 THADA TM6SF2 TSSK6 YJEFN3 ZNF101 ZNF14

Column: pgen.1004147.s008.xls-Sheet1-Supplementary_Table_2_Description_of_the_78_genes_sequenced
Caption: S1. Mean depth of coverage (per bp per person) per gene ranged from 31×–285× (**Table S2**)  Description of the 78 genes sequenced.(XLS)  Click here for additional data file
Genes (17): ABCA1 ABCG8 APOA1 CELSR2 CETP CRY2 FADS1 G6PC2 GALNT2 GCKR LIPC LPL MADD MTNR1B MVK NCAN PANK1

Column: pgen.1004147.pdf-0-6Locus_1
Genes (16): ABCA1 ABCG8 APOA1 CELSR2 CETP CRY2 FADS1 G6PC2 GALNT2 GCKR LIPC LPL MADD MTNR1B MVK PANK1

Column: pgen.1004147.pdf-2-Unnamed_1
Genes (7): ABCA1 ABCG8 APOA5 CETP G6PC2 LIPC LPL

Column: pgen.1004147.s011.xls-Sheet1-Supplementary_Table_5_Results_of_all_gene-level_tests_of_rare_variants_in_genes_that_are_found_in_regions_of_a_priori_association_to_the_indicated_phenotype
Caption: CMC than for SKAT (TC: SKAT p = 0.018, HDL-C: SKAT p = 0.0033; **Table S5**)  Results of all gene-level tests of rare variants in genes that are found in regions of a priori association to the indicated phenotype.(XLS)  Click here for additional data file
Genes (16): ABCA1 ABCG8 APOA1 CETP CRY2 FADS1 G6PC2 GALNT2 GCKR LIPC LPL MADD MTNR1B MVK NCAN PANK1

Column: pgen.1004147.s011.xls-Sheet1-Unnamed_1
Genes (61): ABCA1 ABCB11 ABCG5 ABCG8 ACP2 APOA4 APOA5 ARFGAP2 ATP13A1 ATXN7L2 CELSR2 CERS6 CETP CILP2 CKAP5 CSTPP1 DDB2 ELAPOR1 FADS2 G6PC2 GALNT2 GATAD2A GCKR GMIP HAPLN4 HERPUD1 LIPC LPAR2 LPL LRP4 LRPPRC MADD MAPK8IP1 MEF2B MTNR1B MVK MYBPC3 MYBPHL NCAN NLRC5 NOSTRIN NR1H3 NUP93 PACSIN3 PANK1 PBX4 PLEKHH2 PSRC1 RAPSN RFXANK SLC12A3 SLC35C1 SLC39A13 SORT1 SUGP1 SYPL2 THADA TM6SF2 TSSK6 ZNF101 ZNF14
